Paper: PMC11228176
Source: Rummagene, which extracts columns of genes from supplementary tables. Genes are given as human symbols even where the study used another organism, and not in the table's order.

Column: Table_1.xlsx-Sheet1-Table_1_Primer_and_siRNA_sequences
Genes (9): SMS, SRM, IL6, ODC1, GAPDH, ARG2, CXCL10, CCL2, ARG1
